Paper: PMC9988960
Gene lists read by software from the paper's tables and supplementary files (Rummagene). Names were converted to human gene symbols, whatever the organism studied; row order is not kept.

Column: 41420_2023_1381_MOESM2_ESM.xlsx-Sheet1-Unnamed_1
Caption: Supplementary Mass Spectrometry Data
Genes (167): ANXA1 ANXA2 ARL6IP5 ATAD2 CAV1 CAV2 CBX3 CCDC59 CDC5L CDCA8 CEP97 CKAP4 COX4I1 CPT1A CTSD CYB5R1 CYC1 DCAF13 DDX3X DDX6 DHX15 DHX9 DSC1 EBNA1BP2 EEF1G EEF2 EIF4A1 EIF4A3 EIF6 FABP3 FAU FBL FHL2 GAPDH GOSR1 GPX8 H2AZ2 HNRNPA0 HNRNPF HNRNPH3 HNRNPR HNRNPUL2 HP1BP3 HSD17B12 HSP90AB1 HSPA5 HSPA8 HSPB1 HSPD1 ILF2 JUP KRT1 KRT10 KRT18 KRT2 KRT9 LGALS3 LYAR MATR3 MCCC1 MCCC2 MGST3 MTA2 MUC1 NDUFB10 NGDN NKX6-1 NOL7 NOP56 NSUN7 NUCLEOLIN OAS1 OAS2 PCDH12 PDIA6 PICALM POLR1E PPAN PPP1CC PREB PSMC1 PTRH2 PYCR2 RAB10 RAB11A RAB1A RAB8A RAC1 RALA RBBP7 RBM8A RHOA RPL10A RPL12 RPL13 RPL13A RPL14 RPL15 RPL18A RPL19 RPL27 RPL27A RPL35A RPL6 RPL7A RPL8 RPL9 RPLP0 RPLP2 RPN1 RPS10 RPS11 RPS12 RPS18 RPS19BP1 RPS20 RPS23 RPS25 RPS3 RPS4X RPS5 RPS6 RPS7 RPS8 RRP15 RRS1 RSL1D1 RUVBL1 S100A10 SAR1A SEC61B SERBP1 SF3A3 SF3B3 SLC25A5 SNRPA1 SNRPD1 SNRPD2 SPTLC1 SRSF3 SRSF9 SSR3 SSR4 STC1 STT3A SUPT16H SYNCRIP TBL2 TEX10 TMEM43 TMPO TOMM22 TOMM40 TOP2A TSPAN8 TUBB UBB UQCR10 UQCRQ UTP14A VAPA VAPB VDAC1 WDR36 WDR43 WDR46 XRCC5

Column: 41420_2023_1381_MOESM2_ESM.xlsx-Sheet1-Unnamed_6
Caption: Supplementary Mass Spectrometry Data
Genes (342): ACSL3 ACTB ACTG2 AGK AHCTF1 ALDH18A1 ANXA1 ANXA13 ANXA2 ANXA7 ARL1 ARL6IP5 ARL6IP6 ARL8B ATP13A1 ATP1B1 ATP5F1D ATP6V0A2 ATP6V0D1 ATP6V1A ATP6V1B2 ATP6V1E1 ATP8B1 AUP1 B3GAT3 BST2 C1GALT1C1 CAMK2A CANX CAPRIN1 CAV1 CAV2 CDH1 CDKN2AIP CHMP4B CKAP4 CLDN1 CLPTM1L COA3 COX4I1 COX5A COX7A2L CPSF2 CPSF4 CPT1A CTNNA1 CYB5R1 CYC1 CYSTM1 DAG1 DDRGK1 DDX10 DDX18 DDX39A DDX3X DDX6 DHCR24 DHCR7 DHX15 DHX9 DNASE1L1 EBNA1BP2 EDC4 EEF2 EFNB1 EHD4 EIF2AK2 EIF2S1 EIF2S3 EIF3B EIF3G EIF3L EIF4A1 EIF6 EMC4 ESRP2 F5 FAM162A FAM3C FAU FBL FHL2 FKBP11 FMR1 FXR2 GAPDH GHITM GLG1 GLT8D1 GNA11 GNAI2 GNAI3 GNAS GNB1 GNB2 GOSR1 GPBP1L1 GPRC5A GPX8 H2AZ2 HMOX1 HMOX2 HNRNPA0 HNRNPA3 HNRNPF HNRNPH2 HNRNPH3 HNRNPR HNRNPUL2 HP1BP3 HS2ST1 HSD17B12 HSP90AB1 HSPA5 HSPA8 HSPD1 ICAM1 IDH3A IGF2BP1 IGF2BP3 ILF2 JUP KIAA2013 KRT1 KRT10 KRT18 KRT2 LAMTOR1 LENG8 LGALS3 LGALS9 LSM12 LSS LYAR MATR3 MAVS MBOAT7 MCCC1 MCCC2 MGST3 MLEC MOGS MRPL11 MT-CO1 MT-CO2 MT-CYB MT-ND5 MTX1 MUC1 MYOF NAT10 NCBP1 NCLN NDUFA12 NDUFA2 NDUFA9 NDUFB10 NDUFB11 NDUFB7 NDUFS2 NDUFV1 NDUFV2 NGDN NIBAN2 NINJ1 NOC2L NONO NOP56 NPM3 NRAS NSUN5 NUCLEOLIN OAS1 OAS2 ORMDL3 PABPC4 PANK1 PCDH12 PDS5A PGK1 PGRMC1 PICALM PLRG1 PON2 PPAN PPP1CC PREB PRKCSH PRPF31 PRPF38A PSMC1 PSMC2 PSMC5 PSMD11 PSMD2 PSMD3 PTPRR PTRH2 PYCR2 QKI RAB10 RAB11A RAB12 RAB13 RAB14 RAB1A RAB21 RAB25 RAB33A RAB5A RAB5B RAB5C RAB7A RAB8A RAB9A RALA RALB RAP1A RAP2C RAVER1 RBM15 RFC3 RHOA RING1 RPL10A RPL11 RPL12 RPL13 RPL13A RPL14 RPL15 RPL18A RPL19 RPL27 RPL27A RPL35A RPL6 RPL7A RPL8 RPL9 RPLP0 RPLP2 RPN1 RPS10 RPS11 RPS12 RPS18 RPS19BP1 RPS20 RPS23 RPS25 RPS27 RPS27A RPS3 RPS4X RPS5 RPS6 RPS7 RPS8 RPSA RRAS RRBP1 RSAD2 RSL1D1 RUVBL1 S100A14 S100A16 SEC61B SEC62 SERBP1 SF3A1 SF3B3 SF3B4 SFN SFXN1 SGPL1 SH3BP4 SLC25A11 SLC25A32 SLC25A5 SLC30A7 SLC35A1 SLC3A2 SLC7A1 SNAP23 SNRPA1 SNRPC SPCS2 SPCS3 SPTLC2 SRSF3 SRSF9 SSR3 SSR4 STC1 STOML2 STT3B STX5 STXBP2 SYNCRIP TAPBP TBL2 TCIRG1 TIMM17A TIMM22 TIMMDC1 TM9SF2 TM9SF3 TMED2 TMED5 TMEM33 TMEM43 TMPO TMX1 TOMM22 TOMM40 TPM3 TRIM25 TSPAN8 TUBB UBL3 UGT8 UPF1 UQCR10 UQCRFS1 UQCRH UQCRQ VAMP8 VAPA VAPB VCP VDAC1 VMA21 VPS35 VRK2 WDR43 WDR46 XPC XRCC5 YIPF5 ZBTB7A ZDBF2

Column: 41420_2023_1381_MOESM2_ESM.xlsx-Sheet1-Unnamed_11
Caption: Supplementary Mass Spectrometry Data
Genes (275): ACAD9 ACSL3 AHSG ALDH18A1 ANXA1 ANXA2 ARL6IP5 ARL8B ATP13A1 ATP6V0D1 ATP6V1G2 ATP8B1 AUP1 B3GAT3 C1GALT1 C1GALT1C1 C1QBP CAPRIN1 CAV1 CAV2 CBX3 CD63 CDC5L CDH1 CDK6 CDKN2AIP CKAP4 CLDN1 CLPTM1L COA3 COX4I1 COX5A COX7A2L CPSF7 CPT1A CSRP3 CTNNA1 CYB5R1 CYC1 DAG1 DDX18 DDX3X DDX46 DDX6 DHCR24 DHCR7 DHX15 DHX9 DNAJC11 DPYSL2 EEF1G EEF2 EHD4 EIF2AK2 EIF2S1 EIF3D EIF3E EIF3G EIF4A1 F5 FAM3C FAU FBL FBXO25 FEN1 FHL2 FKBP11 FMR1 FUT8 GFER GHITM GLG1 GNAI3 GNB1 GNB2 GOSR1 GPRC5A GPX8 GTF2I HNRNPA0 HNRNPA3 HNRNPF HNRNPH2 HNRNPH3 HNRNPR HNRNPUL2 HP1BP3 HSD17B12 HSP90AB1 HSPA5 HSPA8 HSPD1 IGF2BP1 IGF2BP3 IKBIP ILF2 JUP KIAA2013 KIF3C KRT1 KRT10 KRT18 KRT2 KRTCAP2 LAMB3 LGALS3 LGALS9 LSM12 LYAR MATR3 MAVS MBOAT7 MCCC1 MCCC2 METTL3 MFAP1 MLEC MOGS MT-ATP8 MT-CO1 MT-CO2 MT-ND5 MTX1 MUC1 MYOF NACA NAT10 NCBP1 NCLN NDUFA12 NDUFA2 NDUFB10 NDUFB11 NDUFS2 NDUFV1 NGDN NIBAN2 NOC2L NOP56 NUCLEOLIN OAS1 OAS2 ORMDL3 PDIA6 PGRMC1 PICALM PLAU PPP1CC PREB PRPF8 PSMC1 PSMC2 PSMD2 PSMD3 PTRH2 PYCR2 QSER1 RAB10 RAB11A RAB12 RAB1A RAB21 RAB5C RAB7A RAB8A RACGAP1 RALA RAVER1 RBBP7 RFC3 RING1 RPL10A RPL11 RPL12 RPL13 RPL13A RPL14 RPL15 RPL18A RPL19 RPL27 RPL27A RPL35A RPL6 RPL7A RPL8 RPL9 RPLP0 RPLP2 RPN1 RPS10 RPS11 RPS12 RPS18 RPS23 RPS25 RPS27 RPS3 RPS5 RPS6 RPS7 RPS8 RPSA RRBP1 RRS1 RSL1D1 RUVBL1 S100A16 SEC61B SEC62 SEMA3C SERBP1 SF3A1 SF3B3 SF3B4 SFN SFXN1 SH2D3C SLC25A5 SLC30A5 SLC30A7 SLC35A1 SLC3A2 SMU1 SNRPA1 SNRPD2 SPCS3 SPTLC1 SPTLC2 SRSF9 SSR3 SSR4 STOML2 STT3A STT3B STX5 STXBP2 SUCLG1 SUN2 SYNCRIP TBL2 TCIRG1 TCP1 TIMM22 TMED2 TMEM11 TMEM33 TMEM43 TMPO TMX1 TOMM22 TOMM40 TOP2A TPM3 TRAF7 TRIM25 TSPAN8 TUBB U2AF1L4 UBB UGT8 UPF1 UQCR10 UQCRFS1 UQCRH UQCRQ VAMP8 VAPA VAPB VCP VDAC1 WDR43 WDR46 XRCC5 ZBTB7A
